Paper: PMC12385252
Gene lists read by software from the paper's tables and supplementary files (Rummagene). Names were converted to human gene symbols, whatever the organism studied; row order is not kept.

Column: genes-16-00861.nxml-Table_2-ENSEMBL_ID; genes-16-00861.nxml-Table_2-Symbol_ID
Genes (6): ST18, PHYHIP, MEOX2, TCF12, RBBP8, THRB
